Paper: PMC7524525
Source: Rummagene, which extracts columns of genes from supplementary tables. Genes are given as human symbols even where the study used another organism, and not in the table's order.

Column: mmc2.xlsx-Vvs_C_DE_mRNA-Unnamed_15
Caption: Multimedia component 2
Genes (1005): HPX RFX2 GCNT1 SLC6A6 LRRC19 DNAJC22 SERPINC1 RHBG PPM1J CAP2 SLC25A35 TAGAP F2 RAB19 NKX3-1 ESR2 SETD4 RAB31 ADGRG7 RASSF9 SSUH2 MKX IRX5 RGS9BP RNF125 MTUS1 GATM CBR3 VMA22 ABLIM1 TMPRSS2 PPP1R3C CHST2 RND1 SYTL3 COL14A1 HAO2 ADIRF ERO1A PTGS1 FDFT1 NEK5 SYT7 GTPBP2 DCHS2 IRAK2 RASSF1 PLB1 SLC43A2 SULT2A1 C1orf210 RIBC1 RGL3 SCLY MERTK DPF1 RAB30 MATN4 F3 ATP8B4 MGAT3 CYP4F22 IFIT2 AGT DRC2 STOX1 RAB11FIP4 SOWAHB FAM81B CCL2 ITGA1 VEPH1 TCF7 TSPAN13 SLC1A4 GALNT18 TMEM72 MFSD2A DNAH7 CLDN7 NAAA KLF11 DNAJB13 CFAP99 CFAP210 FREM1 OTOG UPP1 SLC16A9 TRHDE GDNF MDH1B MMP7 LIX1 PADI1 CLDN10 PAX9 NR2F2 NEXMIF C4orf51 SLC5A11 ADAMTS15 GCM1 WNT5B DNAH6 CFTR BMPER CYP51A1 ALOX15 HSD17B7 PPP1R14D MKNK2 TMEM252 H2BC5 ETV4 GAREM1 G0S2 CFAP276 SLC7A9 C22orf23 SRCIN1 MGLL ITK EML6 PLCL1 DNAAF6 IQCH RNF183 HFM1 SLC22A7 SDR42E2 ASB15 TM4SF20 HEYL BNIP3 SLC26A4 GMNC TYROBP DUOXA2 MYO7B SLC2A5 WARS1 SPATA18 HAVCR2 AGXT2 PIPOX CFAP61 ABAT MOB3B ESYT3 IL11 PECAM1 TMEM207 F2RL3 PTGES ENO1 DRAM1 ERICH6 WDR90 ANO9 ARRDC3 RBP7 BCL2L14 INPP5D CD44 ISLR2 TLE1 CCL17 MAPK11 SLC13A1 EHF HOMER1 IQUB E2F2 ACSS1 PAPSS2 GPM6A KCNIP4 TMEM125 PROC PRSS12 REEP1 GLTPD2 NGEF PPM1L ANKS4B CYRIA ALDH1L2 BCAT1 MPP2 RTN4 SFXN5 CACNA1B MMP25 ADRA2A ADAP2 ZC3H12A EGF LRRC8C PLCB4 NHERF4 EPCIP EMILIN2 SCEL LAX1 SLC35E4 CBR1 HEATR4 MFGE8 NEIL2 SLC16A2 IGFBP2 C20orf202 EFHB SACK1A PLAC9 WDR38 FAT2 TAF2 DBH SLC7A7 BGN ESR1 RGS2 PCK1 PTGIR VWA7 C6orf52 SLC23A1 TCIM ETNK2 TLR2 HHATL CCDC78 KCNJ5 ITGA5 GEM CLDN2 TYRP1 BBOF1 DNAH1 SLC8A2 SLC25A37 CACNG7 DHRS11 BEST2 SIM1 UNC80 NR3C2 ADAM9 AMOTL1 CFAP65 CACNA1F TMEM174 CNGA1 KLHL30 TNFAIP2 STRC DRD3 DYNLRB2 LIPG PIK3AP1 SLC1A2 PREX1 PDP1 GLOD5 SLC12A1 CER1 CCL5 SLC6A4 DIO1 C1orf105 RGS20 TMEM232 CPB2 NTF4 RASL11A ATP6V1C2 C11orf86 SPRED3 FLACC1 ADRA1A PADI3 DUSP10 LRIG1 FAM151A TNNT1 SIAH2 CCN6 DHRS9 SLC22A2 DDR2 HSD11B1 MYO1F CXCL8 TP53INP2 EMP1 ERICH4 SLC52A3 SLC2A12 TJP3 NDRG1 MLANA ACSBG1 ACE2 DLGAP1 GDF15 DHCR24 C2orf72 FBXL13 ZC2HC1C NEURL3 MAFF PLXND1 GPR156 LDLRAD4 SC5D TNFRSF19 SLC29A3 DRD1 CD3E NPC1L1 COQ8A ACSM4 PEG10 CD82 NWD1 RSPO1 TRIM15 TMEM140 RGS14 APBB2 PLOD1 CEND1 BHLHE41 ATRNL1 MAP2K6 SULF1 MYO5C CRYM CRYL1 STARD4 SAMD10 IFT25 ELAPOR1 RUFY4 STAC2 HS3ST1 PROM1 CLDN19 KIAA0319 CFAP58 GAS2L2 FN1 TRPV4 PLAU FRMD4B HSPB6 TENT5C SBK2 ZNF704 ACP3 DDIT4 TEX52 ANO1 SERPINB6 ZMYND10 SLC15A2 TNFAIP3 FDPS KIF1A GSDME CREB3L3 TNFSF15 STON2 ROPN1L TLL2 ALX1 ACVRL1 SCNN1G DES LNX1 SH3TC2 SLFN11 ALDH3B2 RAB17 RUSC1 CNDP1 SYCP2 GALNT15 ECM2 SRPX2 MAGEL2 MCMDC2 CYP1A1 SLC46A3 MYO7A PLA2G5 CFAP73 TSLIG3C LURAP1L DAO CAPSL CYP2S1 NCCRP1 BMAL2 ADAM11 KMO FAM171A2 DTX1 COL15A1 LDHA GJB1 CABP2 BMP6 PACRG IL1A COX6B2 CFAP44 ADRA2B TANC2 TRIB3 CLIC5 DNAI2 DNAI3 FOXA1 FMO4 ZBBX GPR179 SAXO2 NR4A3 COL1A1 PCK2 RSPH1 NLRP6 OSCAR CDCP1 MYCBPAP RASGEF1A FAM20C SUCNR1 ANKRD35 HABP2 VLDLR PLEKHH2 HOXB13 RILPL2 SLC34A1 RAI14 ECM1 KLF7 GNLY SOAT2 EIF4EBP1 SRGAP3 CLU CD9 SPATC1 SIPA1L2 HNF1A IL18 AQP3 PTPRG ATP8A1 SLC67A1 PSPH COL3A1 SLC25A45 CCDC69 OTULINL IFFO2 IFIT1 CTDSPL GAL3ST1 ASNS RCAN1 GPRC5A SLC34A2 HKDC1 PFKFB3 SNTB1 PGK1 SLC45A4 EAF2 SLC7A2 LOXL2 TEKT1 FAM186B TMEM38A CYP8B1 RFLNB PAPLN SLC7A11 KIAA2012 CASQ1 SLC51B NAALADL1 LARGE2 SGK2 SLC6A13 SLC16A12 IGSF8 OTUD7A ANKRD53 CAMKV PADI4 GPLD1 PDE4D ABCB6 SDC3 ARHGAP24 ANKDD1B CNBD2 OVCH1 FANK1 KCNH7 IL33R PAPPA FBXO40 IGF2BP1 TMEM255A ELAVL2 KLK1 ADORA2A NUP210L TPI1 ALDOB MICAL1 SLC4A11 IGFBP5 NUAK1 CHST3 PLEKHB1 MCCD1 TSPO DOCK11 PYCR1 GXYLT2 IL6 TNFAIP6 AXIN2 MYBPH ADGRG2 EFCAB12 CTH HAL GDPD5 CCN3 ADA2 UNC5A SLC3A1 CXorf58 LZTS1 LGALS2 ADGRA2 NLRC5 SH2B3 IL17RB UBE2U CRACR2B TMEM116 USP53 IRF4 DNAAF1 KLHL40 CACNA1G KIRREL3 MAP7 NRCAM ACSM3 ETV7 CRHBP RAC2 VWA3B MPP4 FOLR2 MYCL IGSF11 SLC22A4 FYB1 RGN SLC44A4 CCN4 ADAMTS17 NFE2L1 LRIG3 TDRD5 VWA3A MRC2 AK5 WWC1 LGR4 DNALI1 SYTL2 VXN PPP1R3B S100A12 CCDC89 CYP26A1 PMAIP1 ADD2 TMEM45A PKHD1 GRIN2B ITGA6 CFD PDZK1 SLC19A3 TMEM86A ITM2B MTSS1 ARMC2 CDON CEMIP CCDC146 ZCCHC24 TGFBI SLC16A3 WIPF3 NSD1 BCAS1 AADAC TSPEAR SH3GL2 VILL BPIFA1 GLS2 PLOD2 SLC5A4 OASL TCF23 CCR9 SLC26A3 IL34 ST8SIA1 RSPH4A AGMAT AMBP RALGPS2 TRPV3 LAMC2 HPSE DCLK3 SMLR1 FMNL3 CFAP77 CYP26B1 SOX9 SKIDA1 P4HA2 FOXJ1 GLI1 IER3 MAK KCNK4 ARHGAP9 PALM3 COL4A5 HNF4A LRRC43 CPZ PDE4B MEI1 HEY2 ENTPD3 CA14 ELMOD1 ZBED2 SNX18 TRPM3 CCN2 TIMP4 MYL4 NRG1 ELOVL6 DYNC1I1 INSIG1 ESRRG PRDM10 ARL4A ZBTB32 LEAP2 GRB10 CABCOCO1 CPM CNNM2 NME5 TNIP3 SLC7A5 SOWAHA TSNAXIP1 ALDH3A1 SCD MYH7 SLC16A5 ITGAM SLC38A5 FAM114A1 GLB1L2 SLC5A2 USP2 APOBEC4 AMN HCLS1 MESP1 PIWIL2 TNFSF18 DIRAS3 STEAP3 PLAUR FMO5 KLHDC9 RAB39B RUNX2 EPCAM GPX1 PGBD2 SLC34A3 PIERCE1 LRRC23 OLFML2A ZC3H12B PDGFRL MAP3K19 NME9 TNC CFAP251 F5 IDI1 FNDC3A CFAP52 SLC26A11 PLPPR5 NEURL1B EFHC2 SLC4A5 DNAJB9 VGF MSMO1 PKLR PLA1A CASZ1 SNAI1 SERTM2 IL17RD TGM2 CALML4 KLHDC7A CIDEB ARAP3 LAMA4 FUCA1 CA7 UNC5B ZNF354B NHERF1 ADCY9 CIMIP7 RIPOR3 LMO1 SLC13A2 MLLT11 REDIC1 P4HA1 SLC28A2 ZFP36L1 ATP6V1B1 S100G LAMB3 BPGM AIF1 PXK SNCG ALDH4A1 CHI3L1 SERPINE2 RASGRP2 FBXO32 HOXB9 CDH16 SLC3A2 SLC9A3 TM6SF1 GPC1 TSPAN1 MAP3K21 HK2 MESP2 MUC13 TXNIP DRC7 CRYZ FBXO15 MYPOP ATCAY TINAG ERBB4 SEMA4C CACNA2D2 CDKL1 BACE1 PTGDR2 GRAMD1B PDK4 SPEF1 RASGRF1 STC1 FAM171A1 VEGFC DDC P3H2 ZNF467 DPF3 CLRN3 STC2 ALDH8A1 ASIC5 CCDC80 CHAC1 ARHGEF16 MTMR7 DKK3 RGS8 LDLR GRIP2 GSTA1 GPR183 TF B3GNT4 IL33 OVOL1 PRKN CYB5B TMEM270 SCARF1 KLF10 FMO2 CROCC2 SGMS1 FOLR1 ETV5 IRF6 TRPV2 FTCD CSDC2 CAPN8 DYNLT4 AGBL4 EXOC3L4 C11orf97 LIF SAMD11 FAXDC2 MYOT ERRFI1 IL1R2 ADORA2B PSAT1 DOCK8 DYNLT5 HMGCS1 PDX1 VIM HDC COL19A1 DLGAP2 BPIFB2 TTLL10 ASB14 ARX CRYBB3 SLC46A2 CRLF1 SLC35F3 JAK3 SHISAL1 SERPINF1 ALPL CAPS2 ABCB11 MMRN2 CFAP300 ODAD2 SPACA9 GLYCTK MAP1A CIMAP2 RIN3 PCLO TFCP2L1 SLC23A3 NFIL3 PPP1R1A DNAI4 LRP2 ARG1 POU2F3 APBA1 CREB3L1 CDH10 SPDEF DUSP4 AREG NLRP3 ESPN DNAI1 BHLHE40 UPK1B SERPINE1 L1CAM HERC6 EPOR ENO4 CASP1 ALDOC KCNJ13 PCYT1B SMURF1 RNASEL GPCPD1 SAMD12 C1orf115 HVCN1 CFAP221 ANGPTL4 CORIN S100A8 AZIN2 C3 CDX2 SQLE AK7 TSC22D3 FYN GBE1 ATP1A4 SMKR1 LRRC32 ITGA8 ACAT2 TRAF4 PRXL2A SLC6A9 GDPD2 SLC17A1 SEL1L3 CYP7A1 ELK3 KCNJ16 TMEM236 SLC47A2 PPIL6 NXN PDIA5 GJA1 PDE6A RSPH14 MEST VTCN1 PRR15 RASSF5 C7orf57 SPA17 RIMKLB TAGLN3 HILPDA GABRA6 LRGUK ZNF404 WSB1 PINK1 HPS5 UNC45B IGSF1 C9orf152 ACKR2 GLCCI1 PLEKHH1 C2orf66 MEP1B OSM HIF3A PPP1R3G PLG CLDN8 ATP6V1E2 CARMIL3 MAPK15 COPZ2 STRIP2 CFAP95 HSBP1L1 MAN1C1 GGT6 ANGPT2 ACTG2 EGLN3 SLC9C2 FZD4 COLGALT2 ADAMTSL4 CHDH ANPEP PPARGC1A TMEM266

Column: mmc3.xlsx-DEmRNA_in_reproduction_hormone-Unnamed_1
Caption: Multimedia component 3
Genes (98): HMGCS1 RAI14 TRPV4 CRYM OVOL1 HNF1A ADRA2B SLC44A4 MFGE8 DKK3 PCLO EPOR IL6 LRP2 CCN3 DHCR24 CFTR GLI1 TDRD5 NME5 IL11 SLC26A3 HSD11B1 HVCN1 IGSF8 AZIN2 ANO1 WIPF3 SERPINE2 SPA17 ALDH8A1 DNAH1 CD9 FNDC3A TCF7 MEI1 DIO1 MYCBPAP GEM HAVCR2 LRGUK ETV5 CRHBP SYCP2 RFX2 STC2 PRKN ALPL PAPPA SOX9 CCL5 CDX2 ESR1 DUOXA2 ROPN1L PIWIL2 LGR4 TNC MERTK CACNA2D2 SYT7 RSPO1 SNAI1 CYP26B1 CORIN PCK2 NUP210L TFCP2L1 HEY2 ADGRG2 NKX3-1 PACRG RGS2 HOXB13 ZFP36L1 GCM1 CYP26A1 TSNAXIP1 PCYT1B DHRS9 IRX5 HFM1 GPLD1 SLC16A2 FOXJ1 FOXA1 RSPH1 HSD17B7 ETNK2 BMP6 NR2F2 AREG MCMDC2 MAK IGFBP5 IL1A FZD4 MMP7
